Paper: PMC8179927
Gene lists read by software from the paper's tables and supplementary files (Rummagene). Names were converted to human gene symbols, whatever the organism studied; row order is not kept.

Column: 41420_2021_520_MOESM2_ESM.xlsx-Supplementary_table_1-Unnamed_7
Caption: Supplementary Table S1
Genes (31): ALDOB, ALDOC, PGAM5, ENO3, PFKL, TPI1, PGAM1, ENO1, PFKM, PGK1, PFKFB4, PFKP, LDHD, HK2, PKLR, GCK, PGK2, LDHB, GAPDH, PFKFB2, GPI, PFKFB1, HK1, PGAM2, LDHA, ALDOA, ENO2, PFKFB3, LDHC, HK3, PKM

Column: 41420_2021_520_MOESM3_ESM.xlsx-PGK1-Supplemental_Table_S2_List_of_interaction_partners_of_PGK1_from_BioGrid_website
Caption: Among the different datasets, the lung cancer patients with PGK**1**  Supplementary Table S2
Genes (145): MFAP1, MTPAP, ADI1, HIF1A, SOD1, ZNF746, NDUFB2, PYGL, COQ2, TPI1, FH, HDAC5, CRIP1, MSN, MAPK13, GAPDH, MCM2, IQCB1, U2AF2, NIPSNAP2, SIRT7, HSP90AB1, ALDOC, ISG15, CSE1L, PPT1, LCA5, CSNK1E, LASP1, SFN, EEF1A1, HSP90AA1, HDAC4, HTATSF1, ARPC3, YWHAQ, RHOU, ATG101, DISC1, HUWE1, COX7C, PRKAG1, BOLA2B, CYLD, PMS1, IFT54, ESR2, HEXIM1, CUL7, MRPL22, AGR2, TRIM25, LDHA, CTNNB1, PKM, UBA5, CARS2, MRPL10, HNRNPA1, ENO3, HNRNPA3, CDK1, STIP1, SKIC8, SFPQ, TARDBP, UBE2M, YWHAZ, TKT, PPTC7, COPS5, H2AX, TAGLN2, PSMB2, EEF2, PSMA3, NRBF2, PGK2, FN1, EIF4G2, PSMB1, SSBP1, NDUFA8, STAT3, BRCA1, TAGLN3, PRKAG2, DDA1, OXCT1, FOXO3, NTRK1, MRPS21, LEO1, CENPA, YWHAE, COX16, HNRNPA2B1, PIH1D1, MRPL42, RAD21, NDUFA9, FUS, NUTF2, PSMA6, AAR2, AKR1B1, MRPS11, CDK2, MRPL33, HNRNPD, MYC, AKR1A1, RFX5, ENO1, CEP162, ASB9, AKR1B10, NDUFB1, PHOSPHO1, ALDOA, MRPL57, EWSR1, ENO2, HDAC6, MED14, TRIP6, MYO5C, ATP5F1A, COX6C, GPC1, TUBA4A, SLC9A1, MRPL37, BAG3, PCNA, ACAA2, PIK3C2A, CFTR, MRPS30, SH3GLB2, LDHB, SF1, PGD, HSPH1, DMAC1

Column: 41420_2021_520_MOESM3_ESM.xlsx-PGK2-Supplemental_Table_S2_List_of_interaction_partners_of_PGK2_from_BioGrid_website
Caption: Among the different datasets, the lung cancer patients with PGK**1**  Supplementary Table S2
Genes (31): ENO1, ALDOC, ABTB2, HSPE1, ASPA, PGK1, AKR1B1, RPE, FLCN, PRDM5, AKR1A1, SHMT1, ENO3, ZSCAN12, ZNF416, ESR1, INTS10, SYT3, SCMH1, IP6K2, POF1B, ENTPD7, SENP2, GARIN2, SYT1, MSN, ZCCHC12, LRRC40, LDHAL6A, AIFM3, TAGLN3
